Paper: PMC6363229 (part 5 of 9)
Source: Rummagene, which extracts columns of genes from supplementary tables. Genes are given as human symbols even where the study used another organism, and not in the table's order.

Column: pone.0211773.s006.xlsx-Table_S6a-Unnamed_96
Genes (22): ACO1, B3GALT6, CTF1, CTNND1, DLG3, DMXL1, ETNK2, IRX3, LGR4, LLGL2, P2RX6, PDIA4, PLS3, PROM2, RAB8B, SLC34A2, SPIC, SPRY1, TAGAP, TFPI2, TRAPPC5, VPS36

Column: pone.0211773.s006.xlsx-Table_S6a-Unnamed_97
Genes (23): ASF1B, ATP2C2, ATP6V1C2, ATP9A, COX19, DCXR, EPB41L5, ERBB3, HOOK2, JUP, KIF11, LAT, LIPA, NTN4, PBX1, RAB3D, RAMP2, RPS6, SH3YL1, SLC1A3, SLC38A2, SPNS3, ZFP36L1

Column: pone.0211773.s006.xlsx-Table_S6a-Unnamed_98
Genes (24): ATP6V0A1, C1QTNF1, CALCRL, DNLZ, DTX4, EBNA1BP2, EFS, EPS8, EPS8L1, GNA11, H2AC20, IFRD1, IL2RG, NCKAP1, P2RY8, PHACTR4, PIGQ, RAB26, SGK1, SHISA5, SLA, SLC1A2, SPTLC3, TOR2A

Column: pone.0211773.s006.xlsx-Table_S6a-Unnamed_99
Genes (22): ATP6V0A1, CD79A, CSF1R, KCNK5, MAPK4, MGME1, MRAS, MYO6, NDUFS6, NXT2, PLS3, PMM1, RAB8B, RASSF4, RGS1, RPS6, S100A12, SH2D4A, SKAP2, SLC1A1, SLC44A4, VDR

Column: pone.0211773.s006.xlsx-Table_S6a-Unnamed_100
Genes (19): APOE, ATP2B1, CAPZA1, CDC42EP4, ENPP3, GCAT, GJA9, HDGF, LPO, MET, NUSAP1, PKD2, RAMP2, SPIC, THRB, TNNT2, UBA6, XDH, XRN1

Column: pone.0211773.s006.xlsx-Table_S6a-Unnamed_101
Genes (22): BCAT2, CACNA1H, CARS2, CCN1, CD86, CTNNA1, DPYD, F3, FCER2, HOMER2, MAP4K1, MET, NEDD4, PFN2, POLR2F, PRKN, RAB13, RAB8B, SCPEP1, SLC1A1, SLC1A3, VOPP1

Column: pone.0211773.s006.xlsx-Table_S6a-Unnamed_102
Genes (24): ACO1, ANP32B, AOX1, ATP2B1, CHMP2A, CLTA, DPY19L1, DYNLT3, EBNA1BP2, EFHD1, EPHA2, H2AJ, IRS1, LLGL2, PIGR, PROM2, RDX, SCNN1A, SH3PXD2A, STOM, TBC1D30, THRB, TNFAIP3, USP6NL

Column: pone.0211773.s006.xlsx-Table_S6a-Unnamed_103
Genes (22): ABO, APOE, ATP6V0A1, ATP6V1C2, CYP2S1, DSG2, GADD45G, GRTP1, HSPA6, ID2, IRX1, MADD, NFIB, PRKAA2, PSMB8, PTPN7, RAB13, RALGAPA1, STARD10, STX7, TEAD1, WNK2

Column: pone.0211773.s006.xlsx-Table_S6a-Unnamed_104
Genes (22): AGPAT1, B3GNT7, CCL5, COPZ2, CSF1R, DYNLT3, HACD2, ITSN1, LGR4, MSH2, PDGFC, PICK1, PRKG2, RAB17, RAB31, RPS28, SHISA5, SLC27A6, SPRY2, TFPI2, TNFSF9, TOP2A

Column: pone.0211773.s006.xlsx-Table_S6a-Unnamed_105
Genes (21): AAK1, ADGRL2, AP1S1, BTBD3, CCNT2, COPE, DNLZ, FCMR, H2AC20, LGALS1, LTB, NUSAP1, PDIA4, PMM1, RASA3, SLC25A29, SLC30A2, SPRY1, TFAP2C, TINAGL1, ZNF444

Column: pone.0211773.s006.xlsx-Table_S6a-Unnamed_106
Genes (22): ATP2C2, AXL, CCR9, DNLZ, GNA11, LIPJ, MET, MPC1, NDUFS6, OAT, OCLN, POLR3D, PTHLH, RAB13, RBBP8NL, SMAD5, SMARCD1, SYNJ2, TFAP2A, THRB, TINAGL1, VSTM1

Column: pone.0211773.s006.xlsx-Table_S6a-Unnamed_107
Genes (22): AOX1, ASB11, ATP2B1, BCAR1, DGKH, FBLIM1, GCHFR, HOMER2, KCNF1, MAPK4, MPC2, MTSS2, PFN2, PGM2, RAB34, RAD1, RFX7, RND3, RPS15, STX7, TBL1XR1, XRN1

Column: pone.0211773.s006.xlsx-Table_S6a-Unnamed_108
Genes (17): ATP6V1C2, GRHL1, IDE, IL17RC, IRX5, KIF1B, P3H3, PAK4, PLEKHF1, POLR2F, RBBP8NL, RGS1, RHOU, RNF19A, STT3B, TBC1D14, USP54

Column: pone.0211773.s006.xlsx-Table_S6a-Unnamed_109
Genes (17): ADI1, AMOT, ANLN, BARX2, DPY19L1, EGFR, EGR1, ERBB2, JUNB, MRPL41, PER1, PSMB10, PSMB8, RND3, SEC16B, SIL1, TP73

Column: pone.0211773.s006.xlsx-Table_S6a-Unnamed_110
Genes (21): ADAP2, AMOTL1, ASB11, ASCL2, CD247, CLTB, CTSA, CTSC, DMPK, EML6, EPB41L4B, EXOSC4, GRHL3, HR, LMO1, METTL22, RBBP8NL, SKAP2, TOR3A, TP73, USP6NL

Column: pone.0211773.s006.xlsx-Table_S6a-Unnamed_111
Genes (19): ABO, ACOX2, AMOT, BARX2, CCN5, CD2BP2, CTNND1, DPY19L1, EPHA1, FGD4, HLF, IFI6, LGR4, PMM1, PTAFR, RAB17, SLBP, SLC25A1, TBL1XR1

Column: pone.0211773.s006.xlsx-Table_S6a-Unnamed_112
Genes (21): ADAMTS8, AKT1S1, ARHGDIB, ARHGEF7, ATP10A, CDK5RAP3, CENPE, DAB2IP, DDRGK1, DNLZ, ECI1, ERBB2, GADD45G, GNS, LIPJ, MBNL3, MTHFR, RASA3, RICTOR, SLC25A22, TEF

Column: pone.0211773.s006.xlsx-Table_S6a-Unnamed_113
Genes (22): ABCA1, AHNAK, ASCL2, BLNK, CCND3, CTNNA1, DCXR, EPS8L1, ETNK2, INTS11, KIF26B, MEF2C, MVP, NAPG, PDIA4, RAB25, SLC34A2, SLC39A14, SYT17, SYTL3, TEKT2, TNFSF9

Column: pone.0211773.s006.xlsx-Table_S6a-Unnamed_114
Genes (17): ASB11, CLDN1, DDT, IL17RC, LAT, LCK, NOSIP, PPARG, PRXL2A, PSMG3, RAB13, SH3BP5, SLC25A24, SPTLC3, SYT17, TSPAN11, TUBB2B

Column: pone.0211773.s006.xlsx-Table_S6a-Unnamed_115
Genes (21): ADCY6, ADI1, ALDH1A1, CLEC4A, CTNNAL1, DAB2IP, DSC2, ELF5, ENPP3, KIF16B, PIGQ, POLR3D, RASA3, RASSF4, RHOBTB3, RPS9, SH3BP4, SLC27A6, TJP1, TMEM131, TRAPPC5

Column: pone.0211773.s006.xlsx-Table_S6a-Unnamed_116
Genes (17): AOX1, ATP6V0D2, CAMSAP3, CCR2, CD48, CTF1, HHATL, HIF1A, HTATSF1, MERTK, NR4A1, PTPRCAP, RAB15, RPS19, SEMA3F, TUBB2B, XDH

Column: pone.0211773.s006.xlsx-Table_S6a-Unnamed_117
Genes (15): AXL, CAPN6, CDH1, CTNND1, DPYD, ERBB3, ESPNL, HACD2, NAPRT, PEX11B, PLCD3, POLR2F, RAB26, RHOBTB3, ZNF213

Column: pone.0211773.s006.xlsx-Table_S6a-Unnamed_118
Genes (22): ASB11, CACNA1H, DPY19L1, HACD2, HIBADH, IRX3, NR2F6, PACSIN3, PARD3, PSMB5, PTAFR, RAMP2, RPS7, SLA, SLC35A5, SOAT1, TBX3, TNFAIP3, TRMT61A, UNC13B, VSTM2L, ZC3H7B

Column: pone.0211773.s006.xlsx-Table_S6a-Unnamed_119
Genes (20): ATP2C2, BLNK, CTSS, CTSW, EPHB3, ESPNL, FABP4, MADD, MALL, MEF2C, MERTK, NR2F6, RAB26, RAB8B, RFX7, SH2D2A, SH2D4A, TBC1D8, VPS36, WIPI1

Column: pone.0211773.s006.xlsx-Table_S6a-Unnamed_120
Genes (22): ABO, B3GNT6, CD79A, CREB3L3, DPY19L1, GINS1, IDE, IFT46, IRAK1, LAMC2, MADD, MEF2C, PHETA1, PICK1, RAB15, RDX, SCNN1A, SCPEP1, SH3PXD2A, SPART, TRMT61A, TSPAN11

Column: pone.0211773.s006.xlsx-Table_S6a-Unnamed_121
Genes (21): ADCY6, CAPN6, CHST2, DSC2, EGR1, EHF, GSS, KIF11, MAML3, MAP4K1, MYOM1, NAPRT, PHACTR4, QSOX1, RHOU, SGK1, SH3YL1, SPRY1, TNFSF15, TRMT61A, VPS36

Column: pone.0211773.s006.xlsx-Table_S6a-Unnamed_122
Genes (20): AAK1, AFF4, CTSA, DUSP2, HIF1A, IGFBP4, JUP, KCNK5, LIX1, MET, MSRB2, NFAT5, RAB13, RAMP2, RND3, S100A11, SCRIB, TNFSF15, TRMT61A, XDH

Column: pone.0211773.s006.xlsx-Table_S6a-Unnamed_123
Genes (18): ARPC1A, CCL5, DDR1, DEGS1, EPS8, F3, GNA11, IFRD1, KCTD12, MET, PAK4, PRXL2A, RAB8B, RASA3, RPS29, SLC5A6, SMARCD1, THRB

Column: pone.0211773.s006.xlsx-Table_S6a-Unnamed_124
Genes (17): ABCA1, AFF4, CCL5, DEGS1, ECHS1, IFRD2, LLGL2, LPXN, MEF2C, PGM2, PGP, PKIG, PPP1R9A, RAB13, RAPGEFL1, TBC1D8, TCEAL1

Column: pone.0211773.s006.xlsx-Table_S6a-Unnamed_125
Genes (14): AAK1, DDAH1, GNG12, JUP, KIF22, MAP4K1, MYO1E, PRXL2A, RAB31, RGS1, SCPEP1, SEC16B, SOAT1, TNNT2

Column: pone.0211773.s006.xlsx-Table_S6a-Unnamed_126
Genes (18): DDR1, DMXL1, DYNLL2, EFS, GNA11, GNPTG, H2AX, HACD2, HR, IL11RA, MRPL24, NEDD4, PDXK, PHOX2A, PPP1R37, RAB13, UCHL1, ZFP36L1

Column: pone.0211773.s006.xlsx-Table_S6a-Unnamed_127
Genes (17): AAK1, CARS2, CCL5, CSF2RB, DSG2, EVPL, HOMER2, HSPA6, KIF11, PFN2, POLR3K, PRKCZ, RFX7, RICTOR, SLC35A5, SPRY1, TSEN54

Column: pone.0211773.s006.xlsx-Table_S6a-Unnamed_128
Genes (17): ENDOG, EPS8, EXOSC7, FN1, GNAT1, GPHN, KCNJ15, LTBP2, MACC1, MEF2C, NTN4, QSOX1, SHROOM1, SLC36A4, TBC1D30, USP6NL, VDR

Column: pone.0211773.s006.xlsx-Table_S6a-Unnamed_129
Genes (16): ACHE, ATP5F1D, FAM234B, FARP1, H2AC20, HDGF, IRX1, MEF2C, MT-ND1, PGP, PIGR, RAB8B, RPL13, SH3BP5, STT3B, VPS36

Column: pone.0211773.s006.xlsx-Table_S6a-Unnamed_130
Genes (18): APOE, B3GALT6, C2CD4D, CTSK, DYNLL2, EGR1, GSS, ID2, MAPK4, PFN2, PKP1, PTHLH, RAB8B, RAD1, RHOU, SHISA5, UBA6, ZNF213

Column: pone.0211773.s006.xlsx-Table_S6a-Unnamed_131
Genes (18): AFF4, CAND2, EHHADH, ENPP1, EPHA2, HNMT, JUP, LGR4, MEF2C, RAB13, RAB26, RAB3D, RGMA, RHPN2, RND3, TOP2A, TRAPPC4, USP6NL

Column: pone.0211773.s006.xlsx-Table_S6a-Unnamed_132
Genes (17): AGR2, AOX1, ATP6V0A1, B4GALNT3, GNA11, GORASP1, GRTP1, ITGB5, KREMEN1, PC, PDGFC, PIGQ, POMK, PRXL2A, RASA3, TNNT2, VPS36

Column: pone.0211773.s006.xlsx-Table_S6a-Unnamed_133
Genes (17): CCNT2, CSF1R, CTSC, DCXR, DHRS3, FCMR, GSTK1, ID2, PDXK, PGP, PRXL2B, PTPN7, RAB15, SSR2, TFAP2C, TSPAN15, ZNF292

Column: pone.0211773.s006.xlsx-Table_S6a-Unnamed_134
Genes (15): ARHGEF28, CARS2, CCL2, EXOSC7, HCRTR1, HTATSF1, IFT46, LGR4, LPO, NDUFB7, RDX, RICTOR, SEMA3F, SRD5A1, TCAF1

Column: pone.0211773.s006.xlsx-Table_S6a-Unnamed_135
Genes (14): ATP2B1, B3GNT7, BLOC1S6, CCN5, CD48, CTSK, ELMO3, ITSN1, LPO, PKP1, RFX7, RPS6, TBC1D30, TMEM150C

Column: pone.0211773.s006.xlsx-Table_S6a-Unnamed_136
Genes (15): ARPC1A, AXL, BCAR1, CAPN6, CCN1, ERBB2, EXOC6B, MET, NAPRT, NDRG1, PKIG, RCN3, RHOU, RND3, RXRA

Column: pone.0211773.s006.xlsx-Table_S6a-Unnamed_137
Genes (16): APOE, ATP2B1, CACNA1H, CD68, CDCA7L, CDH1, CORO1A, DHRS3, GPAM, GRHL1, MEF2C, OAT, PPARG, RND3, TP73, TRMT61A

Column: pone.0211773.s006.xlsx-Table_S6a-Unnamed_138
Genes (16): CCN1, CLTA, CLTB, DENND6B, GCHFR, GRHL3, IFI35, IFRD1, MPC2, NDUFV1, PGP, RAB15, RBBP8NL, SHROOM3, SLC7A4, XDH

Column: pone.0211773.s006.xlsx-Table_S6a-Unnamed_139
Genes (16): ACOX2, CACNA1H, CAV1, CTSC, CTSW, EPS8L2, GFUS, GPRC5C, HOMER2, ITGB7, MAPK11, PC, RPS6, SEC16B, STX10, TSPAN15

Column: pone.0211773.s006.xlsx-Table_S6a-Unnamed_140
Genes (14): ATP9A, B3GNT6, CAPN6, CD48, CLTB, CTSC, DAB2IP, EPHA1, GIPC2, H2AJ, PSMB8, RAB25, RAB26, SCPEP1

Column: pone.0211773.s006.xlsx-Table_S6a-Unnamed_141
Genes (15): AMOT, B3GALT6, CCNT2, CTSC, DNLZ, LAT, MBNL3, NCKAP1, PARVA, PPP1R3C, RHOBTB3, SCNN1A, SRD5A1, TGM1, TRMT61A

Column: pone.0211773.s006.xlsx-Table_S6a-Unnamed_142
Genes (16): ALDH1A3, CBLL1, CDH24, DMP1, DNLZ, DUSP2, FZD4, HCRTR1, IFRD1, MEF2A, NDUFS6, NFIX, NR4A1, OAT, PFN2, SLC29A1

Column: pone.0211773.s006.xlsx-Table_S6a-Unnamed_143
Genes (15): AMOTL1, CCNT2, CDH1, CYP2S1, EXOSC7, FBXW9, GRHL1, MYO6, P2RX6, RASA3, RNF19A, SLC25A24, SLC30A2, TBC1D8, TNFSF9

Column: pone.0211773.s006.xlsx-Table_S6a-Unnamed_144
Genes (14): ATP6V1C2, BARX2, CAPZA1, EGFR, LAMTOR2, MEF2A, NENF, POLR2L, PPP1R16A, RAPGEF5, SLC23A2, THRB, TNFAIP3, TTLL1

Column: pone.0211773.s006.xlsx-Table_S6a-Unnamed_145
Genes (14): ATP2B4, CAV1, DLG3, EXOC6B, FGFBP1, GFUS, INTS11, LGR4, RAB13, RDX, SH2D2A, TEKT2, TOP2A, TSPAN19

Column: pone.0211773.s006.xlsx-Table_S6a-Unnamed_146
Genes (17): CCL5, DDT, DSC2, LIX1, LYPD5, PMM1, RPS19, RPS6, SCPEP1, SDF4, SLC25A24, SLC37A2, SLC60A1, SPNS3, TEF, WDR74, ZFP36L1

Column: pone.0211773.s006.xlsx-Table_S6a-Unnamed_147
Genes (15): AACS, ASB11, CAPN6, GRHL3, IRX3, RAMP2, SIL1, SPRY2, TEAD1, TFAP2C, TMEM120B, TMEM150C, TNFSF15, TTLL1, ZFP36L1

Column: pone.0211773.s006.xlsx-Table_S6a-Unnamed_148
Genes (14): AIF1L, ASB11, FZD5, INTS11, MERTK, MRAS, MSH2, NCEH1, PDIA4, POLR2L, RAB8B, TRMT61A, TTYH2, UCK1

Column: pone.0211773.s006.xlsx-Table_S6a-Unnamed_149
Genes (12): AAK1, CLDN4, DPY19L1, EFS, ELF5, IFRD1, IL16, MERTK, MET, POLD2, SLC5A1, SND1

Column: pone.0211773.s006.xlsx-Table_S6a-Unnamed_150
Genes (13): AACS, ASCL2, DENND6B, HACD4, KCTD14, MBNL3, NAPRT, PICK1, POLR2F, RAD1, RPS6, SLC39A8, TCEAL1

Column: pone.0211773.s006.xlsx-Table_S6a-Unnamed_151
Genes (14): CAND2, CAPZA1, CLN6, CNTFR, DPY19L1, GYS1, JUP, NCEH1, RASSF4, SLC36A4, STT3B, TCAF1, TP53BP2, ZNHIT1

Column: pone.0211773.s006.xlsx-Table_S6a-Unnamed_152
Genes (16): APOE, ARPC1A, BICDL1, CCND3, EPHB3, GADD45G, GNA11, IQGAP1, LCK, POLD2, RAB26, SCPEP1, SKAP2, TNNT2, WNK2, XDH

Column: pone.0211773.s006.xlsx-Table_S6a-Unnamed_153
Genes (14): ASCL2, CDC42EP4, CTF1, EVPL, HIF1A, IVD, NAPRT, NXT2, PDXK, PLCD3, PROM2, PSMB10, RAC2, RPS19

Column: pone.0211773.s006.xlsx-Table_S6a-Unnamed_154
Genes (15): ABO, CLTB, CTSC, CYP2S1, FBLIM1, GYS1, HOMER2, HYKK, ISCA2, RAB13, RAPGEFL1, RGS1, RPS29, SLC16A1, SPRY1

Column: pone.0211773.s006.xlsx-Table_S6a-Unnamed_155
Genes (14): BARX2, CARS2, DPP10, ERBB3, GADD45G, PFN2, PKIG, PLEKHF1, RAB31, SH3PXD2A, SPRY1, TOP2A, VPS36, XDH

Column: pone.0211773.s006.xlsx-Table_S6a-Unnamed_156
Genes (14): HACD4, NCEH1, NFIX, PHB1, PIGQ, RBP4, SCRIB, SERTAD1, SLA, SLC30A2, TBC1D30, TRAPPC4, USP6NL, ZFP36L1

Column: pone.0211773.s006.xlsx-Table_S6a-Unnamed_157
Genes (14): CCDC61, DHRS9, GYS1, HYKK, IRX1, MAP4K1, PAK4, PDGFC, PER1, SDC2, SLC1A1, TFAP2C, TREML1, VPS36

Column: pone.0211773.s006.xlsx-Table_S6a-Unnamed_158
Genes (16): CDC42BPG, ID2, JUP, MEF2C, NDUFV1, PLS3, QSOX1, RASAL1, RPS9, SLBP, SLC28A1, SPNS3, TCAF1, THRB, TTYH2, WIPI1

Column: pone.0211773.s006.xlsx-Table_S6a-Unnamed_159
Genes (13): ATP2B4, BCAR1, CCL5, CTSC, DDR1, DHRS9, LGR4, MCEE, MEF2C, MGME1, NUSAP1, OCRL, RAB8B

Column: pone.0211773.s006.xlsx-Table_S6a-Unnamed_160
Genes (13): ADI1, AHNAK, BCKDHA, DEGS1, FOLR1, GNA11, GSS, LTB, MGME1, NDRG1, PKP1, SLC7A8, UCK1

Column: pone.0211773.s006.xlsx-Table_S6a-Unnamed_161
Genes (15): AFF4, CLDN1, CYP2S1, DCXR, DEGS1, GPAM, IL17RC, ITSN1, MEF2A, PAQR8, RASA3, RICTOR, S100A11, TAL1, VAPB

Column: pone.0211773.s006.xlsx-Table_S6a-Unnamed_162
Genes (13): BCKDHA, DYNLT3, EBNA1BP2, EVPL, GNAT1, LLGL2, OAT, PDIA4, PGP, RAD1, S100A11, SMARCD1, TMEM131

Column: pone.0211773.s006.xlsx-Table_S6a-Unnamed_163
Genes (11): GCHFR, GRHL1, MYO1E, NXT2, PAPSS2, RICTOR, SEMA3F, SH3BP5, SMARCD1, STT3B, STX7

Column: pone.0211773.s006.xlsx-Table_S6a-Unnamed_164
Genes (13): CLDN1, COPZ2, DCXR, FBXW9, HACD2, HSPA6, LSM4, NTN4, PAQR8, PSMB10, RAB31, RAP1GAP2, ZNF213

Column: pone.0211773.s006.xlsx-Table_S6a-Unnamed_165
Genes (12): AMOT, DSC2, HACD2, LLGL2, LY6E, MEF2C, POLR2L, RABAC1, RPS7, SDC2, SPIC, ZNHIT1

Column: pone.0211773.s006.xlsx-Table_S6a-Unnamed_166
Genes (12): AMOTL1, BARX2, CDH1, CTSC, DPYSL2, ERO1A, FN1, NR3C2, PKIG, PPP1R37, TSPAN15, ZMAT5

Column: pone.0211773.s006.xlsx-Table_S6a-Unnamed_167
Genes (9): ATP2C2, AXL, CLDN1, CTNND1, HSPA6, MEF2C, RBP4, SHROOM3, SNX9

Column: pone.0211773.s006.xlsx-Table_S6a-Unnamed_168
Genes (12): BARX2, CTNND1, DENND6B, HACD2, HACD4, HOMER2, IDE, MAPK4, PGP, PTAFR, TBC1D14, UNC13B

Column: pone.0211773.s006.xlsx-Table_S6a-Unnamed_169
Genes (13): ABCD4, AKT1S1, ASF1B, CLDN8, DPYSL2, EGR1, EXOC6B, FAN1, GCAT, PTPRCAP, S100B, SHROOM3, TSPAN15

Column: pone.0211773.s006.xlsx-Table_S6a-Unnamed_170
Genes (11): AP1S1, ATP2C2, CDC42EP4, CTSA, DDRGK1, KREMEN1, LPIN1, NAPRT, PFN2, SH2D4A, UNC13B

Column: pone.0211773.s006.xlsx-Table_S6a-Unnamed_171
Genes (11): BLNK, CLEC6A, ESR1, GRTP1, GYS1, ISCA2, MAPK4, SLC36A4, SPDEF, TEF, ZNF292

Column: pone.0211773.s006.xlsx-Table_S6a-Unnamed_172
Genes (13): ABCA1, ADORA2A, ATP10A, B3GALT6, ENO4, GCAT, NSMCE3, RAB15, RNF185, SLC34A2, SLC36A4, TSPAN11, TTLL1

Column: pone.0211773.s006.xlsx-Table_S6a-Unnamed_173
Genes (13): CDK10, IDE, KIF1B, MOB3B, NAPRT, NOSIP, PARVA, PIAS1, RAB17, SGPL1, SH3YL1, SLC25A1, SLC28A3

Column: pone.0211773.s006.xlsx-Table_S6a-Unnamed_174
Genes (12): CCL2, CDH24, DENND11, EGR1, ELF5, EPS8L1, EPS8L2, GADD45G, RNF19A, SLC30A2, XDH, ZNF292

Column: pone.0211773.s006.xlsx-Table_S6a-Unnamed_175
Genes (13): CTSA, ECI1, GM2A, GRHL1, HDGF, LAMTOR2, MPZL2, POLD2, PPARG, RPS9, TMEM80, TRAF2, TRMT61A

Column: pone.0211773.s006.xlsx-Table_S6a-Unnamed_176
Genes (11): ABCA1, ADCY6, EGFR, EXOC6B, GRTP1, HACD2, IFRD1, IL21R, PDXDC1, SPART, VPS36

Column: pone.0211773.s006.xlsx-Table_S6a-Unnamed_177
Genes (12): CAV1, ENO4, ERBB3, GPX2, KREMEN1, MYO1E, NAPRT, PIAS1, RAB25, SCRIB, SH3PXD2A, TBC1D8

Column: pone.0211773.s006.xlsx-Table_S6a-Unnamed_178
Genes (12): BLOC1S6, CAPZA1, CDC42BPG, GYS1, HACD2, LGR4, LYPD5, MINDY1, RAB17, RAMP2, RFX7, RPS6

Column: pone.0211773.s006.xlsx-Table_S6a-Unnamed_179
Genes (12): CLEC6A, ENDOG, GRHL3, KCTD12, LPXN, PARD3, PARVA, PTK7, RAB8B, RPS7, XDH, ZNF292

Column: pone.0211773.s006.xlsx-Table_S6a-Unnamed_180
Genes (12): AMOT, ECI1, ELMO3, EXOSC5, GPT, IRAK1, MACC1, PKD2L1, RAB13, SLC1A3, SLC34A2, TRMT61A

Column: pone.0211773.s006.xlsx-Table_S6a-Unnamed_181
Genes (13): ABCA1, ATP2C2, COA5, CTSW, DLG3, EPB41L5, IFRD1, KIF22, PHETA1, POLR3D, RHOU, SMOC2, TXNRD3

Column: pone.0211773.s006.xlsx-Table_S6a-Unnamed_182
Genes (13): DENND11, GRHL1, HACD2, IDE, PIAS1, RND3, RPS6, SCPEP1, SIL1, SLC1A2, TACC2, TCAF1, UCHL1

Column: pone.0211773.s006.xlsx-Table_S6a-Unnamed_183
Genes (11): AMOT, B3GNT6, CAPZA1, EGR1, GPX2, MINDY1, NOTO, ORAI1, TAGAP, VPS36, WIPI1

Column: pone.0211773.s006.xlsx-Table_S6a-Unnamed_184
Genes (12): ALOX15, CD86, DGKD, LSM4, MAML3, MBNL3, MGLL, MRTO4, PIGQ, SCPEP1, SLC1A1, STAP1

Column: pone.0211773.s006.xlsx-Table_S6a-Unnamed_185
Genes (12): AMOTL1, CBLL1, CTSA, DSG2, GPT, IFI30, MET, MGME1, RAB13, RHPN2, TP53BP2, TTYH2

Column: pone.0211773.s006.xlsx-Table_S6a-Unnamed_186
Genes (11): CYP2S1, EPHA2, EPS8L1, FBP1, LPIN1, PHACTR4, POLR3D, PPP1R3C, RAB31, SCNN1A, ZNHIT1

Column: pone.0211773.s006.xlsx-Table_S6a-Unnamed_187
Genes (13): AAK1, BCAT2, BCKDHA, EXOSC7, H2AC20, HTATSF1, PKIB, POLR3K, RHOU, RPS29, SHROOM3, SLC60A1, TOP2A

Column: pone.0211773.s006.xlsx-Table_S6a-Unnamed_188
Genes (13): AAK1, ABCA1, BNIPL, CDC42EP4, GM2A, HACD4, KCNF1, LDHA, LLGL2, MAPK4, PRKN, RASA3, WNK2

Column: pone.0211773.s006.xlsx-Table_S6a-Unnamed_189
Genes (9): ERBB3, HACD2, HOMER2, LGMN, MYO1E, ORAI1, RND3, SLC27A6, TCEAL8

Column: pone.0211773.s006.xlsx-Table_S6a-Unnamed_190
Genes (11): CD79A, CTSK, DMP1, GPX2, HACD2, HSPA6, NCF2, PTHLH, RAB13, SPDEF, TP53BP2

Column: pone.0211773.s006.xlsx-Table_S6a-Unnamed_191
Genes (10): CLDN23, EPS8L1, HACD2, MGLL, RAD1, RFX7, RGMA, SMAD5, TFAP2C, UBE2D3

Column: pone.0211773.s006.xlsx-Table_S6a-Unnamed_192
Genes (12): ALAD, ALOX15, AOX1, CAND2, DNASE1L2, DPP10, ENDOG, MACC1, MAP4K1, STAP1, TBC1D14, USP54

Column: pone.0211773.s006.xlsx-Table_S6a-Unnamed_193
Genes (13): ANXA1, BCKDHA, COPE, ECHS1, GPT, IFT46, IRX5, RPL13, S100A10, THRB, TNNT2, TREML1, TTYH2

Column: pone.0211773.s006.xlsx-Table_S6a-Unnamed_194
Genes (11): ATP2C2, B3GNT7, ENPP3, FBP1, IFI30, MPC1, PDXK, PHACTR4, PLS3, RAB13, RHOU

Column: pone.0211773.s006.xlsx-Table_S6a-Unnamed_195
Genes (11): BDH2, C2CD4D, IL1R1, MAPK4, RAB8B, RHOU, RND3, SGK1, SLC16A1, TBL1XR1, TRAPPC4

Column: pone.0211773.s006.xlsx-Table_S6a-Unnamed_196
Genes (9): ADGRL2, ATP10A, BNIPL, CARS2, CDK5RAP3, IDE, IRAK1, UCK1, VNN1

Column: pone.0211773.s006.xlsx-Table_S6a-Unnamed_197
Genes (9): ADGRL2, DHRS3, EGR1, NEDD4, PDGFC, PPP1R3C, RBBP8NL, SSR2, TBC1D30

Column: pone.0211773.s006.xlsx-Table_S6a-Unnamed_198
Genes (9): CCL2, CD86, GPT, RAD1, RND3, RXRA, SLC38A2, TCAF1, TXNRD3

Column: pone.0211773.s006.xlsx-Table_S6a-Unnamed_199
Genes (11): APOE, CCN5, CTSA, CTSC, EXOSC7, PTPRK, RBBP8NL, STT3B, TAL1, TP73, VSTM1

Column: pone.0211773.s006.xlsx-Table_S6a-Unnamed_200
Genes (10): AHNAK, APOE, ARL4D, CTSK, DAB2IP, EBNA1BP2, EPHA2, ERBB2, MGLL, PFKFB4

Column: pone.0211773.s006.xlsx-Table_S6a-Unnamed_201
Genes (10): ACOX2, GRTP1, H2AJ, MAPK11, NXT2, PARVA, PSMB10, RAPGEF5, SDC2, USP54

Column: pone.0211773.s006.xlsx-Table_S6a-Unnamed_202
Genes (10): CDC42BPA, IL17RC, KCNK5, LDHA, MAML3, NDUFV1, RAB17, SDC2, SIX5, TOR2A

Column: pone.0211773.s006.xlsx-Table_S6a-Unnamed_203
Genes (10): ATP5F1D, CCNT2, DAB2IP, ECHS1, ECI1, GPKOW, GPRC5C, MTHFD2L, RAB25, SERTAD1

Column: pone.0211773.s006.xlsx-Table_S6a-Unnamed_204
Genes (10): ABCA1, ARHGDIB, ARL5B, EMB, GRHL1, IFI30, LGMN, MEF2A, RHOBTB3, THRB

Column: pone.0211773.s006.xlsx-Table_S6a-Unnamed_205
Genes (10): CAMSAP3, CAV1, CCND3, CTSC, CTSK, MINDY1, NEDD4, POLR2L, PPP1R3C, RAB13

Column: pone.0211773.s006.xlsx-Table_S6a-Unnamed_206
Genes (9): CLTB, GK5, ITSN1, LAT, LGALS1, MRPL24, PEX11B, PFN2, RAB26

Column: pone.0211773.s006.xlsx-Table_S6a-Unnamed_207
Genes (9): CLDN1, CTSC, DOCK4, FZD4, LGALS1, RAB13, RAB31, RNF19A, UBE2D3

Column: pone.0211773.s006.xlsx-Table_S6a-Unnamed_208
Genes (11): ATP6V0D2, BARX2, CLDN1, ETNK2, GDPGP1, H2AJ, POLR3D, PTAFR, PTPRK, RASSF4, SPIC

Column: pone.0211773.s006.xlsx-Table_S6a-Unnamed_209
Genes (11): ATP2B4, CCNT2, ERO1A, ESR1, EXOSC7, HTATSF1, NR4A1, OAT, P2RX6, POMK, UBXN11

Column: pone.0211773.s006.xlsx-Table_S6a-Unnamed_210
Genes (10): DAB2IP, DPYD, FAM120B, FBXW9, GYS1, LPIN1, MEF2A, MRAS, SIL1, TBX3

Column: pone.0211773.s006.xlsx-Table_S6a-Unnamed_211
Genes (8): CDH1, GATM, HACD2, LDHA, NUDT2, RALGAPA1, SLC25A24, SLC34A2

Column: pone.0211773.s006.xlsx-Table_S6a-Unnamed_212
Genes (9): ATP5F1D, BARX2, CIRBP, EVPL, PHETA1, RFX7, TCEAL8, TOM1L1, VDR

Column: pone.0211773.s006.xlsx-Table_S6a-Unnamed_213
Genes (10): GFUS, GNS, IFT46, LGMN, PKIB, POLR2L, RPS9, SH3YL1, SPTLC3, TNFAIP3

Column: pone.0211773.s006.xlsx-Table_S6a-Unnamed_214
Genes (10): AXL, CTSK, DEGS1, ENPP3, ERP29, FBP1, GIPC2, SH2D2A, TP53BP2, TSPAN19

Column: pone.0211773.s006.xlsx-Table_S6a-Unnamed_215
Genes (10): HACD4, HDGF, LYPD3, MADD, NR3C2, RAB26, RASSF4, RHOU, S100A11, STK31

Column: pone.0211773.s006.xlsx-Table_S6a-Unnamed_216
Genes (10): BNIPL, CTNND1, DPYD, DSC2, IFRD2, LGMN, PFN2, PMVK, SMARCD1, UBE2D3

Column: pone.0211773.s006.xlsx-Table_S6a-Unnamed_217
Genes (10): EPS8, ETNK2, IGFBP4, RAPGEFL1, RND3, RNF19A, S100A10, SGK1, SPIC, UNC13B

Column: pone.0211773.s006.xlsx-Table_S6a-Unnamed_218
Genes (10): ATP2B4, CD68, DHRS11, FZD5, GDPGP1, MYO1E, POMK, SPRY2, STX10, TEF

Column: pone.0211773.s006.xlsx-Table_S6a-Unnamed_219
Genes (8): AHNAK, ATP2B4, HACD2, MET, NUSAP1, S100A14, SLC28A3, VNN1

Column: pone.0211773.s006.xlsx-Table_S6a-Unnamed_220
Genes (10): ECHS1, ERBB3, ESR1, GPAM, HSD17B7, KLHL29, LTBP2, PDIA4, SPTLC3, WDR74

Column: pone.0211773.s006.xlsx-Table_S6a-Unnamed_221
Genes (10): ANXA1, ELF5, EPHA1, GLT8D2, GPT, MYOM1, PBX4, PLS3, RPS7, SCNN1A

Column: pone.0211773.s006.xlsx-Table_S6a-Unnamed_222
Genes (10): AAK1, ATP2C2, BDH2, CLDN4, KCTD14, PICK1, POLD2, POLR3D, PRKCZ, SIL1

Column: pone.0211773.s006.xlsx-Table_S6a-Unnamed_223
Genes (10): ANLN, CDK5RAP3, CTSC, ENPP3, IDE, JUP, NAPRT, PHPT1, RAP1GAP, WNK2

Column: pone.0211773.s006.xlsx-Table_S6a-Unnamed_224
Genes (9): EGR1, GNA11, GYS1, HR, PFKFB4, PMVK, SKAP2, SYNJ2, TAL1

Column: pone.0211773.s006.xlsx-Table_S6a-Unnamed_225
Genes (8): CD86, DPYD, EPB41L4B, EVPL, GNA11, SLC39A14, TCAF1, XDH

Column: pone.0211773.s006.xlsx-Table_S6a-Unnamed_226
Genes (9): BICDL1, CCNT2, CTSA, FN1, HACD4, MRPL24, PHB1, SGK1, TBL1XR1

Column: pone.0211773.s006.xlsx-Table_S6a-Unnamed_227
Genes (10): EPHA2, KIF1B, NOTO, PGM2, PRXL2B, RAP1GAP2, SCIMP, SLC34A2, SPRY1, VNN1

Column: pone.0211773.s006.xlsx-Table_S6a-Unnamed_228
Genes (9): AFF4, ARPC1A, CARS2, EXOSC4, POLR2L, PTPRK, RGS1, SLC23A2, SLC36A4

Column: pone.0211773.s006.xlsx-Table_S6a-Unnamed_229
Genes (10): ADCY6, CD2BP2, DDAH1, EPB41L5, GADD45G, GPAM, MAML3, SLC38A2, SND1, WSB1

Column: pone.0211773.s006.xlsx-Table_S6a-Unnamed_230
Genes (11): ABCA1, AHNAK, EXOSC7, HYKK, PFN2, PPARG, RAMP2, SEC16B, SLC30A2, SPR, THRB

Column: pone.0211773.s006.xlsx-Table_S6a-Unnamed_231
Genes (10): DAB2IP, DYNLL2, IFI30, KLHL29, NEDD4, PDXDC1, SCN1B, SPIC, USP6NL, WIPI1

Column: pone.0211773.s006.xlsx-Table_S6a-Unnamed_232
Genes (10): ATP5F1D, DHRS3, GPT, IL11RA, JOSD2, LAT, MAPK11, RASAL1, RPS19, SH3PXD2A

Column: pone.0211773.s006.xlsx-Table_S6a-Unnamed_233
Genes (11): AGR2, CAV1, CDC42BPG, CENPE, CTSK, DENND6B, HACD2, LTBP2, SGPP2, VNN1, VPS36

Column: pone.0211773.s006.xlsx-Table_S6a-Unnamed_234
Genes (11): BDH1, ID2, KIF26B, MGME1, NDRG1, PRKCZ, RAB26, RAB8B, RFX7, RPS29, VDR

Column: pone.0211773.s006.xlsx-Table_S6a-Unnamed_235
Genes (9): CBLL1, CTSC, DEGS1, ENDOG, LGR4, POMK, RAB25, RAB26, SDF4

Column: pone.0211773.s006.xlsx-Table_S6a-Unnamed_236
Genes (9): C2CD4D, GPT, GSTK1, PFKFB4, PKP1, S100A11, SGCA, SGPL1, TAL1

Column: pone.0211773.s006.xlsx-Table_S6a-Unnamed_237
Genes (9): CSTF1, KCNF1, LAMTOR2, MTAP, PHPT1, RASA3, RHOBTB3, RHOU, SMARCD1

Column: pone.0211773.s006.xlsx-Table_S6a-Unnamed_238
Genes (8): EBNA1BP2, GNAT1, GPNMB, LGR4, LLGL2, PEX11B, RND3, SLC25A22

Column: pone.0211773.s006.xlsx-Table_S6a-Unnamed_239
Genes (8): ANXA1, ATP2B4, KIF16B, MYO1E, MYOM1, PICK1, RCN3, SPIC

Column: pone.0211773.s006.xlsx-Table_S6a-Unnamed_240
Genes (10): CCL5, CCR9, CTNNA1, GPAM, HACD4, HSPA6, KCNK5, NFIX, PAQR8, SLC38A2

Column: pone.0211773.s006.xlsx-Table_S6a-Unnamed_241
Genes (9): ATP6V0D2, CAPN3, CDH1, DCXR, EXOSC7, HACD2, JUP, NUSAP1, TSPAN11

Column: pone.0211773.s006.xlsx-Table_S6a-Unnamed_242
Genes (10): ARPC1A, CCDC61, CCR2, EFHD1, GNA11, LTBP2, P2RX6, RAB31, SHROOM3, SIL1

Column: pone.0211773.s006.xlsx-Table_S6a-Unnamed_243
Genes (9): ALOX5, CCNT2, COPE, ESPNL, FOLR1, GPAM, HOMER2, LGMN, PLS3

Column: pone.0211773.s006.xlsx-Table_S6a-Unnamed_244
Genes (10): ATP2C2, CD48, CTSK, MEF2A, MPC2, OPLAH, PHETA1, RAMP2, RGL1, SPIC

Column: pone.0211773.s006.xlsx-Table_S6a-Unnamed_245
Genes (8): ADAP2, CLDN8, EMB, PLA2G7, SDF4, SLC25A21, SMARCD1, TMEM150C

Column: pone.0211773.s006.xlsx-Table_S6a-Unnamed_246
Genes (9): MAPK4, MRAS, MRPS26, NAPRT, POLR2L, PRKN, RAB8B, RHPN2, SEC16B

Column: pone.0211773.s006.xlsx-Table_S6a-Unnamed_247
Genes (7): EHF, GNS, HDGF, MYO10, NEDD4, SND1, STX7

Column: pone.0211773.s006.xlsx-Table_S6a-Unnamed_248
Genes (8): CLTB, CTSS, DOCK4, IDE, PTHLH, SLC36A4, SPR, TAL1

Column: pone.0211773.s006.xlsx-Table_S6a-Unnamed_249
Genes (8): CTSC, EGR1, FCER2, HACD4, MTAP, PSMB5, SLC10A6, TBC1D14

Column: pone.0211773.s006.xlsx-Table_S6a-Unnamed_250
Genes (8): CARD11, CD86, DHRS3, EBNA1BP2, IRX5, NFIX, SGK1, VPS36

Column: pone.0211773.s006.xlsx-Table_S6a-Unnamed_251
Genes (9): CTSA, DENND6B, GINS1, INTS11, JUP, KCNK5, NXT2, PARVA, PCBD1

Column: pone.0211773.s006.xlsx-Table_S6a-Unnamed_252
Genes (9): ANLN, BDH1, CAPN3, CDH24, EPHA2, GNA11, IFRD2, NAPRT, VNN1

Column: pone.0211773.s006.xlsx-Table_S6a-Unnamed_253
Genes (8): CCNT2, FPGS, GRHL1, GRTP1, KIF11, RAB26, RAB31, TBL1XR1

Column: pone.0211773.s006.xlsx-Table_S6a-Unnamed_254
Genes (8): ALAD, EGFR, EMB, EPS8, MEF2A, RAB17, S100B, SPIC

Column: pone.0211773.s006.xlsx-Table_S6a-Unnamed_255
Genes (8): CAV1, CCL2, CDK10, ERO1A, NEDD4, PFN2, STOM, TEKT2

Column: pone.0211773.s006.xlsx-Table_S6a-Unnamed_256
Genes (7): CCN5, GADD45G, ISCA2, ITGB5, LYPD5, SLC25A24, WSB1

Column: pone.0211773.s006.xlsx-Table_S6a-Unnamed_257
Genes (8): CLTB, ECI1, ERBB2, EVPL, GRHL3, HR, LGMN, RNF185

Column: pone.0211773.s006.xlsx-Table_S6a-Unnamed_258
Genes (7): ABCA1, AMOT, CTNNA1, CTSC, RNF19A, TMEM150C, TRAPPC4

Column: pone.0211773.s006.xlsx-Table_S6a-Unnamed_259
Genes (8): CTSW, H2AJ, HIF1A, LAMTOR2, LGALS3, MINDY1, PDGFC, POLR2L

Column: pone.0211773.s006.xlsx-Table_S6a-Unnamed_260
Genes (6): AIF1L, AXL, CCNT2, PPARG, QDPR, VPS36

Column: pone.0211773.s006.xlsx-Table_S6a-Unnamed_261
Genes (8): IFI35, KLHL29, LGR4, MEF2A, SCN1B, SND1, SOAT1, TACC2

Column: pone.0211773.s006.xlsx-Table_S6a-Unnamed_262
Genes (7): ATP2B4, B3GNT6, EPN2, ESRP1, GAMT, HIBADH, SLC25A24

Column: pone.0211773.s006.xlsx-Table_S6a-Unnamed_263
Genes (7): DHRS3, EVPL, GPAM, MBNL3, PBX4, PDXDC1, RAB13

Column: pone.0211773.s006.xlsx-Table_S6a-Unnamed_264
Genes (7): AFF4, CLEC4A, DCXR, DENND6B, POLR3D, RPP25L, UCP2

Column: pone.0211773.s006.xlsx-Table_S6a-Unnamed_265
Genes (8): CLN6, HTATSF1, IL2RB, MLLT10, RAP1GAP2, SHROOM1, SIL1, SPSB2

Column: pone.0211773.s006.xlsx-Table_S6a-Unnamed_266
Genes (7): CTDSP1, DYNLL2, EPS8L1, HACD2, LYPD3, POLR2L, SIX5

Column: pone.0211773.s006.xlsx-Table_S6a-Unnamed_267
Genes (8): AKT1S1, CACNA1H, ESR1, FN1, OPLAH, PPFIA1, RHOBTB3, TSEN54

Column: pone.0211773.s006.xlsx-Table_S6a-Unnamed_268
Genes (8): AXL, CAMSAP3, DUSP2, LSM4, MPC1, PHPT1, RAB26, RFX7

Column: pone.0211773.s006.xlsx-Table_S6a-Unnamed_269
Genes (7): AGR2, FZD4, GNS, IFT46, LCK, LPIN1, PFN2

Column: pone.0211773.s006.xlsx-Table_S6a-Unnamed_270
Genes (8): GPT, IVD, PARD3, POLR3K, PROM2, RASA3, RNF19A, ZNHIT1

Column: pone.0211773.s006.xlsx-Table_S6a-Unnamed_271
Genes (7): ATP2B4, CTF1, CYP2S1, FBP1, HACD4, ISCA2, P2RX6

Column: pone.0211773.s006.xlsx-Table_S6a-Unnamed_272
Genes (8): ESPNL, FN3KRP, HACD4, RAPGEFL1, RHOU, RNF19A, SIL1, TOP2A

Column: pone.0211773.s006.xlsx-Table_S6a-Unnamed_273
Genes (6): CDC42EP4, DNASE1L2, ERBB3, IL1R1, TFAP2C, VPS36

Column: pone.0211773.s006.xlsx-Table_S6a-Unnamed_274
Genes (7): ADCY6, BNIPL, CADPS2, PLK2, SCRIB, SLA, SPDEF

Column: pone.0211773.s006.xlsx-Table_S6a-Unnamed_275
Genes (8): ADGRL2, GORASP1, LGR4, MALL, PCBD1, RAPGEFL1, SKAP2, TBX3

Column: pone.0211773.s006.xlsx-Table_S6a-Unnamed_276
Genes (5): CD79A, NAPRT, RND3, SH3YL1, STT3B

Column: pone.0211773.s006.xlsx-Table_S6a-Unnamed_277
Genes (7): ADAMTS8, FPGS, HACD4, IFI30, PKD2, RBBP8NL, SPNS3

Column: pone.0211773.s006.xlsx-Table_S6a-Unnamed_278
Genes (7): ALAD, ATP2B4, DOCK1, FASTK, JOSD2, SCIMP, ZEB2

Column: pone.0211773.s006.xlsx-Table_S6a-Unnamed_279
Genes (5): BCKDHA, CDK10, CLDN23, STX10, VNN1

Column: pone.0211773.s006.xlsx-Table_S6a-Unnamed_280
Genes (6): EHF, GPAM, LGMN, RAB8B, SLC36A4, TNS4

Column: pone.0211773.s006.xlsx-Table_S6a-Unnamed_281
Genes (7): ECHS1, GADD45G, IRAK1, MAP4K1, S100A10, SIL1, TNFSF15

Column: pone.0211773.s006.xlsx-Table_S6a-Unnamed_282
Genes (5): EPHA1, LGMN, RAB13, TRAPPC4, VPS36

Column: pone.0211773.s006.xlsx-Table_S6a-Unnamed_283
Genes (7): CLINT1, DMP1, OPLAH, PPP1R3E, QDPR, S100A10, TXNRD3

Column: pone.0211773.s006.xlsx-Table_S6a-Unnamed_284
Genes (6): CCL5, CD68, CDK5RAP3, FZD5, RAP1GAP, VSTM1
